Paper: PMC4742202
Gene lists read by software from the paper's tables and supplementary files (Rummagene). Names were converted to human gene symbols, whatever the organism studied; row order is not kept.

Column: oncotarget-06-36652-s013.xls-Supp_Table_S15-Unnamed_1
Caption: were over-represented in the up-regulated genes in HG3-like tumors (Benjamini p-value <8.3 × 10−24, **Supplementary Table S15A**)
Genes (76): ACAA2, AKIRIN1, C1QBP, CCNG1, CCT2, CCT6A, CCT8, CDC123, CDH12, CKS2, CSDE1, CSE1L, CYCS, DEK, EIF3E, EIF4A1, EIF5A, EIF5AL1, G3BP2, GJA1, H2AZ1, HDAC2, HNRNPA1, HNRNPC, KLHDC8A, LAPTM4B, LDHB, MAD2L2, MCM4, METTL5, MGST1, MTA3, NASP, NT5DC2, NUCLEOLIN, NUDT5, PABPC1, PAICS, PHC1, PIM2, PODXL, PPP1CC, PRDX1, PSMA2, PTTG1, PTTG2, RAN, RBMX, RBPMS2, RCN2, RPA1, RPAIN, RPL6, SAE1, SARNP, SET, SETSIP, SMARCA5, SMS, SNRPA1, SNRPF, SNRPG, SNRPN, SNURF, SRSF3, SS18L2, SSBP1, STOML2, STRAP, SUMO1, SUMO2, SUMO3, TACC3, TPM1, UGP2, ZNF354C

Column: oncotarget-06-36652-s007.xls-Supp_Table_S7-Unnamed_2
Caption: transcripts were down-regulated and up-regulated, respectively, in HG3-like tumors with respect to HG1-like tumors (**Supplementary Table S7**)
Genes (1839): A2M, AADAT, AARS1, AASS, ABAT, ABCA4, ABCB6, ABCG2, ABHD12, ABLIM3, ABRACL, ACADSB, ACAT2, ACBD4, ACER3, ACOT1, ACOT2, ACOT4, ACOT7, ACSF2, ACSL6, ACTC1, ACTL6A, ACTR3, ACYP2, ADAMDEC1, ADAMTS16, ADAMTS6, ADAMTSL2, ADAMTSL5, ADAT2, ADCK5, ADCY3, ADCY9, ADGRA2, ADGRB3, ADGRD1, ADGRG1, ADGRG6, ADGRL3, ADHFE1, ADRA2A, ADRM1, ADSL, AEBP1, AFAP1L2, AGAP4, AGBL2, AGGF1, AGO2, AGTR1, AHNAK, AIF1L, AK5, AKAP12, AKR7A3, AKR7L, AKT3, ALDH4A1, ALDH6A1, ALG3, ALYREF, AMOTL2, AMT, ANAPC11, ANG, ANKRD22, ANKRD30A, ANKRD54, ANLN, ANP32E, ANTXR1, ANXA11, APLP1, APOBEC3A, APOBEC3B, APOBEC3D, APOBEC3F, APOL6, APOO, AQP9, ARHGAP11A, ARHGAP11B, ARHGAP20, ARHGAP29, ARHGAP6, ARHGDIB, ARHGEF10, ARHGEF12, ARHGEF17, ARHGEF25, ARHGEF28, ARHGEF39, ARL5B, ARL9, ARMC8, ARMCX1, ARMCX2, ARMH4, ARSL, ASAH2, ASAH2B, ASAP2, ASB13, ASF1B, ASNS, ASPM, ASPN, ASPSCR1, ASRGL1, ASXL3, ATAD2, ATAD3A, ATAD3B, ATAD5, ATF4, ATOX1, ATP1A2, ATP1A4, ATP1B3, ATP23, ATP5F1E, ATP5MC3, ATP5MK, ATP8B2, AUNIP, AURKA, AURKB, AZIN1, B3GALNT1, B3GALNT2, B3GNT4, B4GALNT3, BACC1, BAG1, BAIAP2L1, BARD1, BBOF1, BCHE, BCKDHB, BCL2, BCL2A1, BCL2L12, BCL2L13, BDH2, BEND3, BGN, BID, BIRC5, BLM, BNC2, BOLA2, BOLA2B, BOLA3, BORA, BPNT2, BPTF, BRCA1, BRCA2, BRD7, BRI3BP, BRIP1, BRWD3, BTD, BTG2, BTG3, BUB1, BUB1B, C15orf62, C18orf54, C19orf73, C1QTNF3, C1QTNF6, C1QTNF7, C1orf167, C2, C21orf58, C22orf39, C3, C3orf18, C4A, C4B, C4orf46, C5orf34, C8orf58, C8orf76, C9orf40, CA11, CA12, CABCOCO1, CABLES2, CACNA1C, CACYBP, CALB1, CALD1, CAMTA2, CAPN10, CAPN8, CAPS, CASD1, CASP5, CASQ2, CATSPERE, CATSPERQ, CAV1, CAV2, CAVIN1, CBFB, CBLN4, CBX2, CBX3, CBX7, CBY2, CCDC138, CCDC146, CCDC150, CCDC167, CCDC170, CCDC171, CCDC18, CCDC24, CCDC40, CCDC47, CCDC8, CCDC80, CCDC85C, CCDC93, CCL13, CCL7, CCL8, CCN1, CCN2, CCN5, CCNA2, CCNB1, CCNB2, CCNDBP1, CCNE1, CCNE2, CCNF, CCNG2, CCNJ, CCNK, CCNYL1, CCR8, CCSAP, CCT2, CCT4, CCT5, CCT6A, CD200, CD80, CDC14B, CDC20, CDC25A, CDC25B, CDC25C, CDC37L1, CDC45, CDC6, CDC7, CDCA2, CDCA3, CDCA5, CDCA7, CDCA7L, CDCA8, CDH11, CDH24, CDK12, CDK2, CDK4, CDK5R1, CDK8, CDKN2C, CDKN2D, CDKN3, CDON, CDT1, CEACAM20, CEBPB, CENPA, CENPE, CENPF, CENPH, CENPI, CENPK, CENPL, CENPM, CENPN, CENPO, CENPQ, CENPU, CENPW, CEP128, CEP152, CEP250, CEP55, CEP68, CERK, CFAP410, CFAP43, CFAP53, CFAP69, CFB, CGNL1, CGREF1, CHAC2, CHAD, CHAF1A, CHAF1B, CHCHD2, CHDH, CHEK1, CHEK2, CHRNA3, CHRNA5, CHRNA6, CHTF18, CHURC1, CILP, CILP2, CIMIP6, CIP2A, CIRBP, CISD2, CISH, CIT, CITED4, CKAP2, CKAP2L, CKS1B, CKS2, CLBA1, CLCC1, CLCN5, CLEC2D, CLEC3B, CLIC6, CLSPN, CLTC, CMC2, CMYA5, CNIH2, CNIH4, CNN1, CNOT1, CNOT6, CNOT9, CNRIP1, COIL, COL12A1, COL14A1, COL16A1, COL1A1, COL1A2, COL3A1, COL5A2, COL6A2, COL6A3, COL8A1, COL8A2, COLQ, COQ2, CORO1C, CORT, COX7B, CPAP, CPSF6, CRACDL, CREBRF, CRELD2, CRIM1, CRY2, CRYBA2, CRYBG2, CRYBG3, CRYZ, CSAG1, CSAG2, CSAG3, CSDC2, CSE1L, CSNK1G1, CSRNP1, CSRNP3, CTNNB1, CTPS1, CTSC, CTSV, CTTN, CTXN2, CUZD1, CX3CR1, CXCL10, CXCL12, CYB561, CYB5D2, CYB5R4, CYBRD1, CYC1, CYCS, CYP11A1, CYP21A2, CYP26A1, CYP4B1, CYP4F2, CYP4F22, CYP4F8, CYRIB, DAAM2, DAB2IP, DACT3, DAPK2, DBF4, DBNDD1, DBNDD2, DCAF13, DCAF7, DCDC1, DCHS1, DCK, DCN, DCUN1D1, DDC, DDIAS, DDIT3, DDO, DDT, DDTL, DDX39A, DEF8, DEGS2, DENND1A, DENND2C, DENR, DEPDC1, DEPDC1B, DERL1, DESI2, DGKH, DGKI, DGLUCY, DHCR7, DHFR, DHFR2, DHTKD1, DIAPH3, DIXDC1, DKK3, DLC1, DLGAP5, DLL3, DMBX1, DMKN, DNA2, DNAAF1, DNAAF8, DNAH11, DNAH5, DNAI4, DNAI7, DNAJA4, DNAJB11, DNAJC9, DNM1, DNMT1, DNMT3A, DNMT3B, DOK6, DONSON, DOT1L, DPEP1, DPF1, DPM1, DPYSL3, DPYSL5, DRC11, DRC2, DRC3, DSCC1, DSN1, DST, DTL, DTYMK, DUSP1, DYNC2H1, DYNLL2, DYNLRB2, E2F1, E2F2, E2F3, E2F6, E2F7, E2F8, EAF2, EBF1, EBF3, EBP, ECE2, ECM2, ECT2, EDEM1, EDIL3, EEF1A1, EEF2, EFNA1, EGR1, EGR3, EHD2, EIF1AD, EIF2S2, EIF4B, EIF4EBP1, ELMOD1, ELN, ELOB, ELOC, ELOVL5, ELOVL6, EMC9, EME1, EML4, EMX2, ENO1, ENOX1, ENTPD1, ENTREP1, ENY2, EPCAM, EPHX2, EPN3, EPSTI1, ERAP1, ERBB4, ERCC6L, ERCC8, ERFE, ERG, ERN2, ERO1A, ESCO2, ESPL1, ESRP1, EVA1B, EVA1C, EVC2, EVL, EXD3, EXO1, EXOSC4, EZH1, EZH2, F11R, F3, FAAH, FADS1, FADS2, FAM111B, FAM133A, FAM135B, FAM149B1, FAM161B, FAM209A, FAM209B, FAM24B, FAM43B, FAM47E, FAM91A1, FANCA, FANCB, FANCC, FANCD2, FANCE, FANCI, FANK1, FASTKD2, FAT3, FAT4, FAXC, FBLN1, FBN1, FBXL16, FBXL18, FBXL3, FBXL6, FBXO16, FBXO28, FBXO45, FBXO5, FBXW4, FCGBP, FCHO1, FCHSD1, FDXACB1, FEN1, FERRY3, FGD3, FGF10, FGF18, FGF2, FGF7, FHIT, FHL1, FHL2, FIGNL1, FILIP1, FIRRM, FKBP1A, FLNB, FLNC, FLRT2, FLVCR2, FMO5, FMOD, FOS, FOSB, FOXK2, FOXM1, FOXO1, FOXRED2, FRMD6, FRY, FRZB, FST, FSTL1, FTL, FTSJ3, FUT3, FXYD1, FYB2, FZD10, FZD8, GABPB1, GAD1, GAL, GALC, GALNT15, GALNT3, GAN, GAPDH, GAS2L2, GAS2L3, GAS6, GAS7, GATA3, GATC, GCH1, GCHFR, GCLM, GDF10, GDI2, GEN1, GFUS, GGCT, GGH, GINS1, GINS2, GINS3, GJA1, GLI1, GLI2, GLI3, GLRX2, GLRX3, GLT8D2, GLUL, GMNN, GMPS, GNAS, GNAZ, GNG11, GNG7, GNLY, GNPNAT1, GOLT1B, GOT1, GPC2, GPI, GPR137C, GPR180, GPR19, GPR20, GPRASP1, GPRIN1, GPSM2, GPT2, GREB1, GREM2, GRHL2, GRIN2A, GRIN3A, GRP, GRPEL2, GSC, GSDMC, GSTM1, GSTM2, GSTM3, GSTM4, GSTM5, GTF2IRD2, GTF2IRD2B, GTSE1, GXYLT1, GXYLT2, GZMB, H1-5, H2AC16, H2AC20, H2AC21, H2AX, H2AZ1, H2AZ2, H2BW2, H4C1, H6PD, HACD2, HACD3, HASPIN, HAUS2, HAUS8, HBG1, HBG2, HDAC4, HDAC6, HDIP1, HEATR3, HELLS, HES6, HEY2, HIC1, HINT1, HIP1, HIRA, HJURP, HK3, HLTF, HMBOX1, HMCN1, HMCN2, HMMR, HNRNPH1, HNRNPLL, HOXA10, HOXA5, HOXA7, HOXB13, HPN, HPSE, HRAS, HRK, HROB, HSBP1, HSP90AA1, HSPA8, HSPD1, HSPE1, HTRA1, HTRA3, HYPK, ID4, IDH3A, IDI1, IFI6, IFT140, IFT46, IFT88, IGF1, IGF1R, IGF2, IGF2BP3, IGFALS, IGFBP4, IGFBP7, IGFLR1, IGIP, IL17RD, IL2RA, IL4I1, IL6ST, ILF2, ILKAP, IMPA2, INAVA, INCENP, INPP4B, INS-IGF2, INSIG1, INTS11, INTS2, IQCH, IQGAP3, IQUB, IRS2, ISG15, ISLR2, ITGA8, ITGA9, ITGBL1, ITLN1, ITM2B, ITPR1, IVNS1ABP, JADE2, JAM2, JAM3, JCAD, JHY, JMJD4, JMJD6, JPH2, JPT1, JUNB, KCND2, KCNE4, KCNG1, KCNG3, KCNH2, KCNK12, KCNN3, KDM4B, KERA, KHDRBS2, KHK, KIAA0319, KIAA0825, KIAA1217, KIF11, KIF12, KIF13B, KIF14, KIF15, KIF18A, KIF18B, KIF20A, KIF20B, KIF21A, KIF23, KIF2C, KIF4A, KIF4B, KIF5C, KIFC1, KIRREL1, KLF11, KLF2, KLHDC1, KLHL18, KLHL7, KLHL9, KLK2, KLRG2, KMT5A, KNL1, KNSTRN, KNTC1, KPNA2, KPNA4, KRAS, KRT12, KRT80, LAG3, LAGE3, LAMA2, LAMB2, LAMP2, LAMP5, LANCL2, LAPTM4B, LARP4, LAYN, LBR, LCLAT1, LCN12, LCORL, LETM1, LETMD1, LGALSL, LGI4, LHFPL6, LHX2, LIAT1, LIG1, LIMS2, LIN37, LIN54, LIN7B, LIN9, LMAN1, LMNB1, LMNB2, LMO1, LMO2, LMOD1, LNPK, LOXL1, LRCH2, LRGUK, LRIG1, LRP10, LRP11, LRP2, LRP8, LRR1, LRRC15, LRRC17, LRRC20, LRRC45, LRRC59, LRRC70, LRRC75A, LRRC8B, LRRN3, LRTM2, LSM14B, LTBP4, LTO1, LUC7L3, LUM, LURAP1, LUZP2, LY6E, LY6K, LYPD5, LYPD6, LZTFL1, MACF1, MAD2L1, MAGEA4, MAGEA6, MAGEL2, MAGI1, MAGOHB, MALSU1, MAPT, MARK1, MASTL, MATN3, MBNL3, MCC, MCCC1, MCEMP1, MCM10, MCM2, MCM4, MCM5, MCM6, MCM7, MCM8, MCUR1, ME1, ME2, ME3, MED13L, MED8, MEF2C, MELK, METTL21A, METTL2A, METTL2B, MEX3A, MFAP4, MFN1, MFSD2A, MGAT5B, MICAL3, MICU3, MIF, MINDY2, MIS18A, MKI67, MKX, MLLT11, MLX, MMP1, MMP28, MMS22L, MN1, MND1, MNMIP1, MOB3B, MOB4, MOCS1, MPDZ, MPHOSPH9, MPP7, MPPED2, MR1, MRGBP, MRGPRF, MRNIP, MRO, MRPL13, MRPL15, MRPL47, MRPL55, MRPS12, MRPS16, MRPS17, MRPS23, MRPS7, MS4A4A, MSANTD3, MSI1, MSL3, MSRB3, MST1, MT1G, MT1X, MT2A, MTBP, MTCP1, MTERF3, MTFR1, MTFR2, MTHFD2, MTHFR, MTREX, MTRF1L, MTSS1, MXD3, MXRA5, MXRA8, MYB, MYBL1, MYBL2, MYL3, MYLK, MYLK2, MYO19, MYOF, MYOZ1, MZT1, N4BP2L1, NAA11, NAA25, NAA40, NAALAD2, NAALADL1, NACAD, NAGS, NANOS1, NAP1L3, NARF, NAT1, NAT2, NAV2, NAV3, NBL1, NCAPD2, NCAPG, NCAPG2, NCAPH, NCAPH2, NCBP1, NCBP2, NCS1, NDC80, NDN, NDP, NDRG2, NDST2, NDUFA6, NDUFAF5, NDUFAF6, NDUFAF8, NDUFB3, NDUFB9, NECAB1, NECTIN3, NEDD4L, NEDD9, NEFL, NEFM, NEGR1, NEIL3, NEK10, NEK11, NEK2, NEMP1, NEURL1B, NEXN, NISCH, NKAIN2, NLRP5, NME1, NME1-NME2, NME5, NME8, NMU, NOG, NOL11, NOM1, NOP53, NOSTRIN, NOXO1, NPAS3, NPM1, NSD2, NTAQ1, NTN4, NTRK3, NUDCD1, NUDT1, NUDT12, NUDT18, NUDT19, NUDT6, NUF2, NUP155, NUP50, NUP85, NUS1, NUSAP1, NXNL2, OAS3, OGFOD1, OGN, OIP5, OLFML2A, OLFML3, OMD, ONECUT2, OR51F1, ORC1, ORC6, OSBP2, OSBPL1A, OSGIN2, OTUD4, OTULIN, OXR1, P2RX6, P2RY12, PACC1, PAFAH1B3, PAICS, PALLD, PALM, PAQR4, PARD3B, PARP3, PARPBP, PATJ, PBK, PCDH19, PCDH7, PCDH9, PCDHB5, PCGF5, PCLAF, PCM1, PCMT1, PCNA, PCP2, PCSK5, PCSK6, PCTP, PCYT1A, PDCD2L, PDCD4, PDCD5, PDCD6IP, PDE11A, PDE1A, PDE4A, PDE6B, PDGFD, PDGFRB, PDIA4, PDLIM3, PDLIM4, PDS5A, PDSS1, PDXP, PDZRN3, PDZRN4, PEBP4, PEDS1, PEDS1-UBE2V1, PELI2, PER1, PEX13, PFDN2, PGAM5, PGAP4, PGK1, PGM5, PGR, PHB1, PHF19, PHF20L1, PHF5A, PHGDH, PHLDB2, PHYHD1, PHYHIPL, PI4K2B, PIEZO2, PIF1, PIGU, PIGV, PIGX, PIH1D2, PIK3R1, PIMREG, PIR, PKD2L1, PKMYT1, PLA2G7, PLA2R1, PLAC9, PLAT, PLCB4, PLCD3, PLCH1, PLCXD1, PLD2, PLD4, PLEKHA4, PLEKHA8, PLEKHG3, PLK1, PLK4, PLLP, PLPP1, PLSCR4, PLXDC2, PNMA2, PNPT1, POC1A, PODN, POLA2, POLD1, POLE2, POLG, POLI, POLQ, POLR2D, POLR2K, POLR3G, POLR3H, POMGNT1, POP1, POPDC3, PPFIA1, PPIA, PPIL1, PPM1D, PPM1E, PPP1R16A, PPP1R36, PPP1R3C, PRADC1, PRAG1, PRAME, PRC1, PRCP, PRDM5, PRDX4, PRDX6, PRELID3B, PRELP, PRICKLE2, PRIM1, PRKAG2, PRKG1, PRLR, PROSER1, PRPS2, PRR11, PRSS35, PSIP1, PSMA2, PSMA4, PSMA7, PSMB5, PSMB7, PSMC3IP, PSMD12, PSMD14, PSMD2, PSME4, PSMG1, PSMG3, PSRC1, PTDSS1, PTGER3, PTH1R, PTPN21, PTPRT, PTTG1, PTTG2, PUF60, PUSL1, PVR, PYROXD2, QPRT, QRFPR, QSOX2, R3HDM1, RAB1A, RAB22A, RAB30, RAB31, RAB35, RAB5IF, RAB9B, RABEP1, RACGAP1, RAD18, RAD21, RAD51, RAD51AP1, RAD51C, RAD54B, RAD54L, RAE1, RAI2, RAN, RANBP1, RAPGEF4, RASIP1, RASL11A, RASL11B, RASSF9, RBBP4, RBBP7, RBL1, RBM33, RBM38, RBM43, RBM5, RBM8A, RBMS3, RBPMS, RCC2, RCCD1, RDH16, RDM1, RECQL4, REEP4, REEP6, RELL2, RELT, RER1, REV1, RFC2, RFC3, RFC4, RFC5, RFLNB, RFWD3, RGN, RGS20, RGS5, RGS9BP, RHBDD3, RHBDF1, RHBDF2, RHBG, RHEBL1, RHNO1, RHOJ, RIBC2, RILPL2, RIOX2, RIPK2, RLIG1, RLN1, RLN2, RMI2, RNASE4, RNASEH1, RNASEH2A, RNF114, RNF212, RNF24, RNFT2, ROMO1, RPA3, RPL14, RPL15, RPL39L, RPN2, RPRM, RPS23, RPS26, RPS6, RPS6KA2, RPS6KB2, RRAD, RRM2, RSAD2, RSPH14, RSPO1, RTCA, RTEL1, RTKN2, RTN4IP1, RTN4R, RTN4RL1, RUMY1, RUMY2, RUMY4, RUNDC1, RUNX1, RUNX1T1, RUNX2, RUSC1, S100A8, SAC3D1, SACK1D, SAE1, SAPCD2, SASS6, SBK1, SCN2B, SCN4B, SCUBE2, SCYL3, SDF2L1, SEC11C, SEC14L2, SEC61A1, SEC61A2, SEC61B, SEC61G, SELENOI, SEMA3B, SEMA3G, SEMA6D, SENP5, SERINC1, SERPINA11, SERPINF1, SETBP1, SEZ6L, SF3B3, SFPQ, SFRP2, SFRP4, SFT2D2, SGCD, SGK2, SGO1, SGO2, SGSM2, SGTB, SH2D3A, SH3BP5, SH3GL3, SH3PXD2A, SHC2, SHCBP1, SHD, SIAE, SIGLEC1, SIN3B, SIRT3, SKA1, SKA2, SKA3, SKP2, SLA2, SLBP, SLC14A1, SLC14A2, SLC16A4, SLC16A5, SLC19A1, SLC1A7, SLC25A1, SLC25A10, SLC25A13, SLC25A19, SLC25A32, SLC25A5, SLC27A1, SLC29A4, SLC30A6, SLC35B1, SLC35D1, SLC38A10, SLC38A11, SLC44A1, SLC44A4, SLC4A3, SLC4A7, SLC52A1, SLC52A2, SLC67A2, SLC68A1, SLC7A4, SLC7A5, SLC7A6, SLC7A6OS, SLC7A8, SLCO4A1, SLF1, SLIT2, SMARCA4, SMC1A, SMC2, SMC4, SMG8, SMOC2, SMS, SNCAIP, SNN, SNRPA1, SNRPB2, SNRPD1, SNRPD2, SNRPE, SNRPG, SNRPN, SNU13, SNX22, SNX5, SNX8, SOCS2, SORBS1, SORBS2, SORCS2, SORL1, SOX17, SOX2, SOX7, SPAG5, SPARC, SPARCL1, SPATA18, SPATA4, SPATA6L, SPATA7, SPC24, SPC25, SPCS3, SPDL1, SPEF1, SPEF2, SPINDOC, SPRR1A, SPTB, SPTBN2, SQLE, SQSTM1, SRARP, SRPK1, SRPRB, SRSF1, SRSF2, SRSF3, SRSF7, SRXN1, SS18L1, SSH1, SSH2, SSPN, SSR3, SSTR1, ST6GAL2, STARD13, STAT1, STAT6, STC2, STEAP2, STH, STIL, STIP1, STK32B, STK4, STMN1, STON2, SUMF1, SUMF2, SUSD3, SUV39H1, SUV39H2, SVEP1, SYAP1, SYNC, SYNDIG1, SYNE1, SYNPO, SYT6, SYTL4, TAC1, TACC3, TACO1, TAF13, TAF5, TAGLN, TBC1D31, TBC1D7, TBCE, TBL1XR1, TBX1, TBX18, TBXAS1, TCAP, TCEAL1, TCEAL2, TCEAL4, TCF19, TCF4, TCP1, TDG, TDO2, TEDC1, TEDC2, TEK, TEKT2, TEKT3, TERT, TEX30, TFR2, TFRC, TGFB1I1, TGFB2, TGFB3, THBD, THBS4, THNSL2, THSD1, THSD4, TICRR, TIMCC, TIMELESS, TIMM17A, TIMM50, TIMM8A, TIMP3, TK1, TKT, TLCD1, TLN2, TMC5, TMEM101, TMEM106C, TMEM119, TMEM132A, TMEM167A, TMEM178A, TMEM191B, TMEM191C, TMEM204, TMEM208, TMEM237, TMEM240, TMEM25, TMEM26, TMEM33, TMEM47, TMEM65, TMEM97, TMPO, TMPRSS4, TMSB15A, TMTC4, TNFRSF21, TNNC2, TNNT3, TNS2, TNS3, TNXB, TOGARAM1, TOM1L2, TOMM70, TONSL, TOP2A, TOP6BL, TOPBP1, TP53RK, TPCN2, TPGS2, TPI1, TPM3, TPRG1, TPST2, TPT1, TPX2, TRAF4, TRAIP, TRIM25, TRIM37, TRIM45, TRIM59, TRIP13, TRMU, TROAP, TSEN15, TSLIG1, TSPAN17, TSPAN33, TSPAN7, TTC13, TTC23L, TTC28, TTC39A, TTC6, TTC7A, TTF2, TTK, TTL, TTPAL, TUBA1B, TUBA1C, TUBB, TUBB1, TUBB3, TXLNG, TXN, TXNIP, TXNL4A, TXNRD1, TYMS, TYRO3, UACA, UBA6, UBAP2L, UBE2C, UBE2L3, UBE2S, UBE2T, UBE2V1, UBE2V2, UBE3C, UBQLN1, UBXN10, UCHL5, UCK2, UFD1, UGCG, UGGT1, UGT2B7, UHRF1, ULK4, UMOD, UQCC6, UQCR10, UQCRB, UQCRH, UQCRHL, USB1, USP18, UTP18, VAPB, VAV3, VCAN, VCF1, VCX, VCX2, VCX3A, VCX3B, VGF, VILL, VIPR1, VMA21, VPS35L, VRK1, VSTM4, VWA8, WDHD1, WDR12, WDR19, WDR27, WDR4, WDR45B, WDR5, WDR62, WDR76, WNT11, WNT2B, WSB2, XK, XPNPEP3, XPOT, XRCC2, XRCC6, YAP1, YBX2, YDJC, YIF1B, YPEL3, YTHDF1, YWHAQ, YWHAZ, ZBED4, ZBTB16, ZBTB18, ZBTB20, ZBTB38, ZBTB4, ZBTB47, ZC3H6, ZCCHC24, ZDHHC13, ZDHHC21, ZDHHC23, ZEB1, ZFHX4, ZFP2, ZFP28, ZFP36, ZFP64, ZFP69B, ZFYVE28, ZG16B, ZKSCAN7, ZMAT1, ZMAT3, ZMYND10, ZNF132, ZNF135, ZNF154, ZNF214, ZNF311, ZNF367, ZNF395, ZNF396, ZNF423, ZNF469, ZNF500, ZNF540, ZNF587, ZNF660, ZNF671, ZNF695, ZNF839, ZNF875, ZP3, ZSCAN18, ZSCAN2, ZWILCH, ZWINT, ZYG11A

Column: oncotarget-06-36652-s004.xls-Supp_Table_S4-Unnamed_1
Caption: and Uppsala, and GSE21653 (Marseille)). Therefore, they could be considered as perspective prognostic markers (**Supplementary Table S4**)
Genes (22): BUB1, CAPN8, CDC45, CDCA5, CDCA8, CENPA, CENPN, KIF13B, KIF14, KIF2C, MCM10, MELK, MTFR2, MYBL2, NAT1, NOSTRIN, ORC6, PIF1, RUMY1, SHCBP1, TICRR, UBE2C
